Paper: PMC12474935 (part 1 of 2)
Source: Rummagene, which extracts columns of genes from supplementary tables. Genes are given as human symbols even where the study used another organism, and not in the table's order.

Column: 41467_2025_63414_MOESM1_ESM.pdf-1-Unnamed_1; 41467_2025_63414_MOESM1_ESM.pdf-2-Unnamed_1
Genes (5): CD19, CD3E, CD4, MS4A1, MZB1

Column: 41467_2025_63414_MOESM1_ESM.pdf-4-Unnamed_5
Genes (5): BANK1, CD19, CD3E, MS4A1, MZB1

Column: 41467_2025_63414_MOESM4_ESM.xlsx-Sheet1-Supplementary_Data_2_Panel_Gene_lists_of_ST_platforms
Genes (959): ABL1, ABL2, ACACB, ACE, ACKR1, ACKR3, ACKR4, ACP5, ACTA2, ACTG2, ACVR1, ACVR1B, ACVR2A, ACVRL1, ADGRA2, ADGRA3, ADGRE2, ADGRE5, ADGRF1, ADGRF3, ADGRF5, ADGRG1, ADGRG3, ADGRG5, ADGRG6, ADGRL1, ADGRL2, ADGRL4, ADGRV1, ADIPOQ, ADIRF, ADM2, AGR2, AHI1, AHR, AIF1, AKT1, ALCAM, ALOX5AP, ANGPT1, ANGPT2, ANGPTL1, ANKRD1, ANXA1, ANXA2, ANXA4, APOA1, APOC1, APOD, APOE, APP, AQP3, AR, AREG, ARF1, ARG1, ARHGDIB, ARID5B, ATF3, ATG10, ATG12, ATG5, ATM, ATP5F1B, ATP5F1E, ATR, AXL, AZGP1, AZU1, B2M, B3GNT7, BAG3, BASP1, BAX, BBLN, BCL2, BCL2L1, BECN1, BEST1, BGN, BID, BIRC3, BIRC5, BMP1, BMP2, BMP3, BMP4, BMP5, BMP7, BMPR1A, BMPR2, BRAF, BRCA1, BST1, BST2, BTF3, BTG1, BTK, C11orf96, C1QA, C1QB, C1QC, C5AR2, CACNA1C, CALB1, CALD1, CALM1, CALM2, CALM3, CAMP, CASP3, CASP8, CASR, CAV1, CCDC80, CCL11, CCL13, CCL15, CCL17, CCL18, CCL19, CCL2, CCL20, CCL21, CCL22, CCL26, CCL28, CCL5, CCL8, CCND1, CCR1, CCR10, CCR2, CCR5, CCR7, CCRL2, CD14, CD163, CD164, CD19, CD1C, CD2, CD209, CD22, CD24, CD27, CD274, CD276, CD28, CD300A, CD33, CD34, CD36, CD37, CD38, CD3D, CD3E, CD3G, CD4, CD40, CD40LG, CD44, CD47, CD48, CD52, CD53, CD55, CD58, CD59, CD5L, CD63, CD68, CD69, CD70, CD74, CD79A, CD80, CD81, CD83, CD84, CD86, CD8A, CD8B, CD9, CD93, CDH1, CDH11, CDH19, CDH5, CDKN1A, CDKN3, CEACAM1, CEACAM6, CELSR1, CELSR2, CENPF, CFD, CFLAR, CHEK1, CHEK2, CHI3L1, CIDEA, CIITA, CLCF1, CLDN4, CLEC10A, CLEC12A, CLEC14A, CLEC1A, CLEC2B, CLEC2D, CLEC4A, CLEC4D, CLEC4E, CLEC5A, CLEC7A, CLOCK, CLU, CMKLR1, CNTFR, COL11A1, COL12A1, COL14A1, COL15A1, COL16A1, COL17A1, COL18A1, COL1A1, COL1A2, COL21A1, COL27A1, COL3A1, COL4A1, COL4A2, COL4A5, COL5A1, COL5A2, COL5A3, COL6A1, COL6A2, COL6A3, COL8A1, COL9A2, COL9A3, COTL1, COX4I2, COXFA4L2, CPA3, CPB1, CRIP1, CRP, CRYAB, CSF1, CSF1R, CSF2, CSF2RA, CSF2RB, CSF3, CSF3R, CSHL1, CSK, CSPG4, CST7, CSTB, CTLA4, CTNNB1, CTSD, CTSG, CTSW, CUZD1, CX3CL1, CX3CR1, CXCL10, CXCL12, CXCL13, CXCL14, CXCL16, CXCL17, CXCL5, CXCL8, CXCL9, CXCR1, CXCR2, CXCR3, CXCR4, CXCR5, CXCR6, CYP1B1, CYP2U1, CYSTM1, DCN, DDC, DDIT3, DDR1, DDR2, DHRS2, DLL1, DLL4, DMBT1, DNMT1, DNMT3A, DPP4, DPT, DST, DUSP1, DUSP2, DUSP4, DUSP5, DUSP6, EFNA1, EFNA4, EFNA5, EFNB1, EFNB2, EGF, EGFR, ELANE, EMP3, ENG, ENO1, ENTPD1, EOMES, EPCAM, EPHA2, EPHA3, EPHA4, EPHA7, EPHB2, EPHB3, EPHB4, EPHB6, EPOR, ERBB2, ERBB3, ESAM, ESR1, ETS1, ETV4, ETV5, EZH2, EZR, FABP4, FABP5, FAP, FAS, FASLG, FASN, FAU, FCER1G, FCGBP, FCRLA, FES, FFAR2, FFAR3, FFAR4, FGF1, FGF12, FGF13, FGF18, FGF2, FGF7, FGF9, FGFR1, FGFR2, FGFR3, FGG, FGR, FHIT, FKBP11, FKBP5, FLT1, FLT3LG, FN1, FOS, FOXF1, FOXP3, FPR1, FYB1, FYN, FZD1, FZD3, FZD4, FZD5, FZD6, FZD7, FZD8, G0S2, G6PD, GADD45B, GAS6, GATA3, GC, GCG, GDF15, GLUD1, GLUL, GNLY, GPBAR1, GPER1, GPNMB, GPR183, GPX1, GPX3, GSK3B, GSN, GSTP1, GZMA, GZMB, GZMH, GZMK, H2AZ1, H4C3, HAVCR2, HBB, HCK, HCST, HDAC1, HDAC11, HDAC3, HDAC4, HDAC5, HEXB, HEY1, HGF, HIF1A, HILPDA, HMGB2, HMGCS1, HMGN2, HPGDS, HSD17B2, HSP90AA1, HSP90AB1, HSP90B1, HSPB1, HSPG2, HTT, IAPP, ICA1, ICAM1, ICAM2, ICAM3, ICOS, ICOSLG, IDO1, IER3, IFI27, IFI44L, IFI6, IFIH1, IFIT1, IFIT3, IFITM1, IFITM3, IFNAR1, IFNAR2, IFNG, IFNGR1, IFNGR2, IGF1, IGF1R, IGF2, IGF2R, IGFBP3, IGFBP5, IGFBP6, IGFBP7, IKZF3, IL10, IL10RA, IL10RB, IL11, IL11RA, IL12A, IL12B, IL12RB1, IL12RB2, IL13RA1, IL15, IL15RA, IL16, IL17A, IL17B, IL17D, IL17RA, IL17RB, IL17RE, IL18, IL18R1, IL1A, IL1B, IL1R1, IL1R2, IL1RAP, IL1RN, IL2, IL20, IL20RA, IL22RA1, IL23A, IL24, IL27RA, IL2RA, IL2RB, IL2RG, IL32, IL33, IL33R, IL34, IL36G, IL3RA, IL4R, IL6, IL6R, IL6ST, IL7, IL7R, INHA, INHBA, INHBB, INS, INSIG1, INSR, IRF3, IRF4, ISG15, ITGA1, ITGA2, ITGA3, ITGA5, ITGA6, ITGA8, ITGA9, ITGAE, ITGAL, ITGAM, ITGAV, ITGAX, ITGB1, ITGB2, ITGB4, ITGB5, ITGB6, ITGB8, ITK, ITM2A, ITM2B, JAG1, JAK1, JAK2, JCHAIN, JUN, JUNB, KDR, KIT, KITLG, KLF2, KLK3, KLRB1, KLRF1, KLRK1, KRAS, KRT1, KRT10, KRT13, KRT14, KRT15, KRT16, KRT17, KRT18, KRT19, KRT20, KRT23, KRT4, KRT5, KRT7, KRT8, KRT80, KRT86, LAG3, LAIR1, LAMA4, LAMP2, LAMP3, LCN2, LDB2, LDHA, LDLR, LEFTY1, LEP, LGALS1, LGALS3, LGALS3BP, LGALS9, LGR5, LIF, LIFR, LMNA, LMTK1, LPAR5, LTB, LTBR, LTF, LUM, LY6D, LY75, LYN, LYVE1, LYZ, MAF, MAML2, MAP2K1, MAPK13, MAPK14, MARCKSL1, MARCO, MB, MECOM, MERTK, MET, MFAP5, MGP, MIF, MKI67, MMP1, MMP12, MMP14, MMP19, MMP2, MMP7, MMP9, MPO, MRC1, MRC2, MS4A1, MS4A4A, MS4A6A, MSMB, MSR1, MST1R, MT1X, MT2A, MTOR, MX1, MXRA8, MYC, MYH11, MYH6, MYL12A, MYL4, MYL7, MYL9, MZB1, NACA, NANOG, NCAM1, NCR1, NDRG1, NELL2, NFKB1, NFKBIA, NGFR, NKG7, NLRC4, NLRC5, NLRP1, NLRP2, NLRP3, NOD2, NOSIP, NOTCH1, NOTCH2, NOTCH3, NPPC, NPR1, NPR2, NPR3, NR1H2, NR1H3, NR2F2, NR3C1, NRG1, NRXN1, NRXN3, NTRK2, NUPR1, NUSAP1, OAS1, OAS2, OAS3, OASL, OLFM4, OLR1, OSM, OSMR, P2RX5, PARP1, PCNA, PDCD1, PDCD1LG2, PDGFA, PDGFB, PDGFC, PDGFD, PDGFRA, PDGFRB, PDS5A, PECAM1, PFN1, PGF, PGK1, PGR, PHLDA2, PIGR, PLAC8, PLAC9, PLCG1, PLD3, PNOC, POU5F1, PPARA, PPARD, PPARG, PPIA, PRF1, PROX1, PRSS2, PRTN3, PSAP, PSCA, PSD3, PTEN, PTGDR2, PTGDS, PTGES, PTGES2, PTGES3, PTGIS, PTGS1, PTGS2, PTK2, PTK6, PTPRC, PTPRCAP, PTTG1, PXDN, QRFPR, RAC1, RAC2, RACK1, RAG1, RAMP1, RAMP2, RAMP3, RARA, RARB, RARG, RARRES1, RARRES2, RB1, RBM47, RBPJ, REG1A, RELA, RELT, RGCC, RGS1, RGS13, RGS2, RGS5, RIGI, RNF43, ROR1, RORA, RPL21, RPL22, RPL32, RPL34, RPL37, RPS4Y1, RSPO3, RUNX3, RXRA, RXRB, RYK, RYR2, S100A10, S100A2, S100A4, S100A6, S100A8, S100A9, S100B, S100P, SAT1, SCG5, SCGB3A1, SEC23A, SEC61G, SELENOP, SELL, SELPLG, SERPINA1, SERPINA3, SERPINB5, SERPINH1, SFN, SH3BGRL3, SIGIRR, SLA, SLC2A1, SLC40A1, SLCO2B1, SLPI, SMAD2, SMAD3, SMAD4, SMARCB1, SMO, SNAI1, SNAI2, SOD1, SOD2, SORBS1, SOSTDC1, SOX2, SOX4, SOX9, SPARCL1, SPINK1, SPOCK2, SPP1, SPRY2, SPRY4, SQLE, SQSTM1, SRC, SREBF1, SRGN, SRSF2, SST, ST6GAL1, ST6GALNAC3, STAT1, STAT3, STAT4, STAT5A, STAT5B, STAT6, STMN1, SYK, TACSTD2, TAGLN, TAP1, TAP2, TBX21, TCAP, TCF7, TCL1A, TEK, TFEB, TGFB1, TGFB2, TGFB3, TGFBI, TGFBR1, TGFBR2, THBS1, THBS2, THSD4, TIE1, TIGIT, TIMP1, TLR1, TLR2, TLR3, TLR4, TLR5, TLR7, TLR8, TM4SF1, TNF, TNFAIP6, TNFRSF10A, TNFRSF10B, TNFRSF10D, TNFRSF11A, TNFRSF11B, TNFRSF12A, TNFRSF13B, TNFRSF14, TNFRSF17, TNFRSF18, TNFRSF19, TNFRSF1A, TNFRSF1B, TNFRSF21, TNFRSF4, TNFRSF9, TNFSF10, TNFSF12, TNFSF13B, TNFSF14, TNFSF15, TNFSF4, TNFSF8, TNFSF9, TNNC1, TNNT2, TOP2A, TOX, TP53, TPI1, TPM1, TPM2, TPT1, TSC22D1, TSHZ2, TTN, TTR, TUBB, TUBB4B, TWIST1, TWIST2, TXK, TYK2, TYMS, TYROBP, UBA52, UBE2C, UPK3A, VCAM1, VCAN, VEGFA, VEGFB, VEGFC, VEGFD, VHL, VIM, VPREB3, VSIR, VTN, VWA1, VWF, WIF1, WNT10B, WNT11, WNT3, WNT5A, WNT5B, WNT7A, WNT7B, WNT9A, XBP1, XKR4, YBX3, YES1, ZBTB16, ZFP36

Column: 41467_2025_63414_MOESM4_ESM.xlsx-Sheet1-Unnamed_1; 41467_2025_63414_MOESM11_ESM.xlsx-Figure_6a-Unnamed_12; 41467_2025_63414_MOESM11_ESM.xlsx-Figure_6b-Unnamed_12
Genes (336): ACE, ACE2, ACKR1, ADAM17, ADAM28, ADAMTS1, ADGRL4, AGER, AGR3, AIF1, ANPEP, APOD, APOLD1, AQP9, AREG, ARG1, ARL14, ASCL1, ASCL2, ASCL3, ATP1B1, B2M, BAIAP2L1, BANK1, BCAS1, BMX, CA4, CALB2, CCDC78, CCL18, CCL19, CCL2, CCL21, CCL3, CCL4, CCL5, CCL8, CCNA1, CCNB2, CCR7, CD14, CD163, CD19, CD1A, CD1C, CD2, CD24, CD247, CD27, CD274, CD276, CD28, CD300E, CD33, CD34, CD38, CD3D, CD3E, CD4, CD40, CD40LG, CD44, CD68, CD70, CD79A, CD80, CD86, CD8A, CD8B, CDH1, CDK1, CEACAM8, CENPF, CFB, CFTR, CHIT1, CLDN5, CLEC10A, CLEC12A, CLEC4E, CNN1, COL5A2, COL8A1, CP, CR2, CSPG4, CSTA, CTLA4, CTSL, CTTN, CXCL10, CXCL11, CXCL13, CXCL5, CXCL6, CXCL9, CXCR5, CXCR6, CYP2F1, DAPK2, DCLK1, DES, DGKG, DIRAS3, DMBT1, DNAJB9, DPP6, DUOX1, ECSCR, EGFR, EHF, ELF3, ENAH, ENTPD1, EPCAM, ETV5, F3, FABP3, FAM184A, FAP, FAS, FASLG, FASN, FBN1, FCER1A, FCER2, FCGR1A, FCGR3A, FCMR, FCN1, FCN3, FGFBP2, FGFR4, FKBP11, FOXI1, FOXJ1, FOXP3, FSCN1, GJA5, GKN2, GLCCI1, GLIPR2, GNG11, GPI, GPR171, GPR183, GPR34, GPX2, GZMA, GZMB, GZMK, HAVCR2, HIF1A, HIGD1B, HLA-DRB1, HMGCS1, HP, HPGDS, HSPA6, ICA1, ICOS, IDO1, IFNG, IGF1, IGFBP3, IL33R, IL7R, IQGAP2, IRF8, ITGAM, ITGAX, ITGB4, KCNK3, KDR, KIT, KLF5, KLK11, KLRB1, KLRC1, KLRD1, KRT15, KRT19, KRT7, LAG3, LAMC3, LAMP3, LCK, LGALS3BP, LGR5, LGR6, LILRA4, LILRA5, LILRB2, LILRB4, LMOD1, LTBP2, LTF, LYVE1, MALL, MAP7, MARCO, MCEMP1, MEDAG, MET, MFAP5, MIS18BP1, MKI67, MMP12, MMP9, MMRN1, MPEG1, MS4A1, MS4A2, MS4A4A, MSLN, MTUS1, MUC1, MUC5B, MYC, MYH11, MYO6, MZB1, NCAM1, NCEH1, NFKB1, NID1, NKG7, NT5E, NTN4, NTRK2, OTUD7B, P2RX1, PAMR1, PCNA, PCOLCE2, PDCD1, PDCD1LG2, PDGFRA, PDGFRB, PDPN, PEBP4, PI3, PIM1, PIM2, PLA2G2A, PLA2G4F, PLA2G7, PLN, PLVAP, POU2AF1, PROX1, PTGS1, PTPRC, RAMP2, RARRES1, RBP4, RERGL, RETN, RGS5, RND1, RUNX3, S100A12, S100A7, S100B, SAMD3, SCEL, SEC11C, SELE, SELL, SELP, SEMA3B, SEMA3C, SERPINA3, SFRP2, SFTA2, SFTPD, SHANK3, SLC15A2, SLC18A2, SLC1A3, SLC2A1, SLC7A11, SLIT3, SMIM24, SOX2, SOX9, SPDEF, SPIB, STAT4, STC1, STEAP4, STING1, SVEP1, SYK, TACSTD2, TC2N, TCF7, TCL1A, TGFB1, TGFB2, TGFB3, THBS2, THY1, TIGIT, TM4SF18, TM4SF4, TMC5, TMEM100, TMPRSS2, TNFRSF13B, TNFRSF13C, TNFRSF17, TNFRSF18, TNFRSF9, TNFSF4, TNFSF9, TOP2A, TOX, TP63, TP73, TREM1, TREM2, TRPC6, TSPAN8, UBE2C, UPK1B, UPK3B, VEGFA, VSIG4, VSIR, VTCN1, VWF, WFS1, WNT2, WT1, ZNF683

Column: 41467_2025_63414_MOESM4_ESM.xlsx-Sheet1-Unnamed_2
Genes (491): ACKR3, ACTA2, ADAMTS4, AKT1, AKT2, AKT3, AMOTL2, ANGPT1, ANGPT2, APC, ARAF, ARG1, ASCL2, ATF3, ATM, ATR, AURKA, AURKB, AXIN2, BAK1, BAX, BCL2, BCL2L1, BIRC5, BLK, BMI1, BMP1, BRAF, BRCA1, BRD4, BST2, BTLA, BUB1, C1QC, CA7, CA9, CASP8, CAV1, CCL1, CCL11, CCL17, CCL2, CCL22, CCL26, CCL28, CCL3, CCL4, CCL5, CCL7, CCL8, CCNB1, CCND1, CCNE1, CCR1, CCR10, CCR2, CCR3, CCR4, CCR5, CCR6, CCR7, CCR8, CD14, CD160, CD163, CD177, CD19, CD1B, CD1C, CD1E, CD2, CD207, CD209, CD22, CD226, CD244, CD248, CD27, CD274, CD276, CD28, CD3D, CD3E, CD3G, CD4, CD40, CD40LG, CD5, CD68, CD70, CD79A, CD79B, CD80, CD83, CD86, CD8A, CD8B, CDCA7, CDH1, CDH5, CDK2, CDK4, CDK6, CDKN1A, CDKN1B, CEACAM1, CEACAM8, CEBPB, CHEK1, CHEK2, CIITA, CLCA1, CLDN5, CLEC14A, CLEC4C, CMKLR1, COL11A1, COL1A1, COL4A1, COL5A1, COL6A3, COXFA4L2, CR2, CREBBP, CSF1, CSF1R, CSF2, CSF2RA, CSF3, CSF3R, CTLA4, CTNNB1, CTSG, CTSW, CX3CL1, CX3CR1, CXCL1, CXCL10, CXCL11, CXCL12, CXCL16, CXCL2, CXCL5, CXCL8, CXCL9, CXCR1, CXCR2, CXCR3, CXCR4, CXCR5, CXCR6, CYBB, DDIT3, DERL3, DES, DIABLO, DKK1, DNMT1, DNMT3A, DUSP1, DUSP6, E2F1, EGF, EGFR, EGR1, ELANE, ELN, ENG, EOMES, EPCAM, EPHA2, EPHA4, EPHB3, EPHB4, ERBB2, ERBB3, ESCO2, ETS1, EZH2, FABP2, FAP, FASLG, FBLN1, FCER1A, FCER2, FCGR2A, FCGR3A, FCRL5, FFAR2, FGF1, FGF2, FGFBP2, FGFR1, FGFR2, FGFR3, FLI1, FLT1, FLT4, FN1, FOS, FOSL1, FOXM1, FOXP3, FZD7, GATA3, GNLY, GPX3, GZMA, GZMB, GZMH, GZMK, HAVCR2, HDAC1, HDAC3, HGF, HIF1A, HRAS, ICAM1, ICAM2, ICAM3, ICOS, ICOSLG, IDH1, IDO1, IDO2, IFITM1, IFNAR1, IFNAR2, IFNB1, IFNG, IFNGR1, IFNGR2, IGF1, IGF1R, IKBKB, IKZF2, IKZF4, IL10, IL12A, IL12B, IL12RB2, IL13, IL17A, IL1B, IL1R2, IL21, IL22, IL23A, IL2RA, IL2RB, IL3RA, IL4, IL4I1, IL5RA, IL6, IL6R, INSR, IRF3, IRF4, IRF5, IRS1, ITGA1, ITGA4, ITGA5, ITGAM, ITGAX, ITGB1, ITGB2, ITK, JAK1, JUN, JUNB, KDR, KIR2DL4, KIR3DL2, KIT, KITLG, KLF2, KLRB1, KLRC1, KLRF1, KLRG1, KLRK1, KRAS, LAG3, LAMB3, LAMC2, LAMP3, LDHA, LEF1, LGALS9, LGR5, LGR6, LMNA, LOX, LRP1, LRP5, LRP6, LYZ, MAFB, MAML1, MAP2K1, MARCO, MCM2, MCM6, MET, MFAP5, MKI67, MLH1, MMP1, MMP11, MMP12, MMP2, MMP7, MMP9, MMRN1, MMRN2, MPO, MRC1, MS4A1, MSH2, MSH3, MSH6, MSR1, MTOR, MUC1, MUC2, MUC4, MYBL2, MYC, MYH11, MZB1, NCAM1, NCOR2, NCR1, NCR3, NEDD4, NF1, NFE2L2, NFKB1, NFKB2, NFKBIA, NKG7, NLRC5, NOS2, NOS3, NOTCH1, NRAS, NRP1, PAX5, PCNA, PDCD1, PDCD1LG2, PDGFA, PDGFB, PDGFC, PDGFRA, PDGFRB, PDK1, PDK4, PDPN, PECAM1, PGF, PGLYRP1, PIK3CA, PIK3CG, PKIB, PKM, PLA2G2A, PLK1, PLOD2, PLVAP, PMS2, POU2AF1, PPARD, PPARGC1A, PREX2, PRF1, PRKCA, PROK2, PROX1, PRTN3, PTEN, PTGDR2, PTGS2, PTK2, PTPRC, RAF1, RB1, RELA, RET, RGMB, ROR1, RORC, ROS1, S100A9, SELL, SELP, SELPLG, SERPINA1, SERPINE1, SFRP2, SH2D1B, SHARPIN, SIGLEC1, SLC13A3, SLC26A3, SMAD2, SMARCA4, SMO, SMOC2, SNAI1, SNAI2, SOCS3, SOD2, SOX2, SOX9, SPP1, SPRY2, SRC, SRPRB, STAP1, STAT1, STAT3, STAT4, STAT5A, STAT6, STING1, TAP1, TAP2, TAPBP, TBK1, TBX10, TBX21, TBX3, TCF7L2, TCL1A, TEAD1, TEAD4, TEK, TGFB1, TGFB2, TGFB3, TGFBI, TGFBR1, TGFBR2, TGFBR3, TGM2, THBD, TIGIT, TLR1, TLR2, TLR9, TMEM37, TMEM59, TNC, TNF, TNFRSF13B, TNFRSF13C, TNFRSF17, TNFRSF18, TNFRSF4, TNFRSF9, TNFSF10, TNFSF4, TNFSF9, TP53, TP63, TRAT1, TREM2, TSC1, TSC2, TWIST1, VCAM1, VEGFA, VEGFB, VEGFC, VSIR, VTN, VWF, WNT3, WNT3A, WNT5A, WWTR1, XBP1, XCL1, XCR1, YAP1, ZAP70, ZBED2, ZEB1

Column: 41467_2025_63414_MOESM5_ESM.xlsx-Sheet1-Unnamed_1
Genes (8): CD22, CENPF, EOMES, FOXP3, MB, MYH6, RAG1, RSPO3

Column: 41467_2025_63414_MOESM5_ESM.xlsx-Sheet1-Supplementary_Data_3_Overlapped_target_genes_and_negative_control_probes
Genes (18): ARG1, CD22, CENPF, EOMES, FOXP3, IL2, IL22RA1, MB, MYH6, NCR1, NTRK2, PDGFD, PGR, RAG1, RGS13, RSPO3, TLR7, WNT11

Column: 41467_2025_63414_MOESM5_ESM.xlsx-Sheet1-Unnamed_3
Genes (78): ACTG2, ADGRF1, ADGRF3, ADGRG3, ADGRG5, ADGRL4, ADGRV1, ADIPOQ, ADM2, AGR2, ANGPT2, ANKRD1, APOA1, ARG1, BEST1, BMP7, C5AR2, CALB1, CAMP, CASR, CCL15, CCL18, CCL20, CCL22, CCL26, CCRL2, CD22, CD3D, CD3G, CD40LG, CD5L, CD79A, CDH19, CEACAM1, CIDEA, CLEC10A, CLEC14A, CLEC1A, CLEC4D, CLEC4E, CNTFR, COL21A1, COX4I2, CPA3, CRP, CSF2, CSF3, CSHL1, CTLA4, CTSG, CTSW, CUZD1, CX3CL1, CXCL17, CXCR1, CXCR2, CXCR3, CXCR5, DDC, DLL4, EGF, EOMES, EPHA7, ESR1, FASLG, FCRLA, FFAR2, FGF12, FGF13, FGFR3, FHIT, FLT3LG, FOXP3, GC, GCG, GPBAR1, GZMH, IAPP

Column: 41467_2025_63414_MOESM5_ESM.xlsx-Sheet1-Unnamed_4
Genes (78): IL27RA, IL2RA, IL2RB, IL36G, IL7, INS, IRF4, LY6D, MB, MMP1, MMP7, MPO, MS4A1, MSMB, MYH11, MYH6, MYL4, MYL7, NCR1, NELL2, NGFR, NLRC4, NLRP2, NOD2, NRG1, NRXN1, NTRK2, OLFM4, P2RX5, PDCD1, PGR, PPARG, PROX1, PRTN3, PSCA, PTGDR2, PTK6, QRFPR, RAG1, REG1A, RGS13, RNF43, RSPO3, S100B, S100P, SCGB3A1, SELL, SERPINB5, SORBS1, SOSTDC1, SOX2, SPINK1, SST, STAT4, TACSTD2, TBX21, TCAP, TCL1A, THSD4, TIE1, TIGIT, TLR7, TLR8, TNF, TNFRSF10A, TNFRSF13B, TNFRSF17, TNFRSF4, TNFRSF9, TNFSF15, TTR, TXK, UPK3A, VPREB3, WNT10B, WNT11, WNT7A, XKR4

Column: 41467_2025_63414_MOESM5_ESM.xlsx-Sheet1-Unnamed_5
Genes (34): ICOS, IFNG, IL12A, IL12B, IL12RB2, IL15, IL17A, IL17B, IL17RB, IL18R1, IL1R2, IL2, IL20, IL20RA, IL22RA1, IL23A, IL33R, ITGA8, ITGAE, ITGB6, ITK, KIT, KLK3, KLRB1, KLRF1, KRT1, KRT10, KRT13, KRT20, KRT23, KRT4, LCN2, LEFTY1, LEP

Column: 41467_2025_63414_MOESM5_ESM.xlsx-Sheet1-Unnamed_6
Genes (79): ACE, ACKR1, ACKR4, ACTG2, ACVRL1, ADGRF1, ADGRF3, ADGRG1, ADGRG3, ADGRG5, ADGRL4, ADGRV1, ADIPOQ, ADM2, AGR2, ANGPT1, ANGPT2, ANKRD1, AQP3, AR, ARG1, AZGP1, AZU1, BEST1, BIRC5, BMP5, BMP7, BRCA1, C5AR2, CACNA1C, CALB1, CAMP, CASR, CCL13, CCL15, CCL17, CCL18, CCL20, CCL21, CCL22, CCL26, CCR10, CCR2, CCRL2, CD1C, CD22, CD27, CD274, CD28, CD33, CD3D, CD3G, CD40LG, CD5L, CD70, CD79A, CD80, CD8A, CDH19, CEACAM1, CEACAM6, CELSR2, CENPF, CFD, CIDEA, CLDN4, CLEC10A, CLEC12A, CLEC14A, CLEC1A, CLEC4D, CTLA4, CTSG, CTSW, CUZD1, CXCR1, CXCR2, CXCR3, LMTK1

Column: 41467_2025_63414_MOESM5_ESM.xlsx-Sheet1-Unnamed_7
Genes (75): CLEC4E, CLEC5A, CNTFR, COL17A1, COL21A1, COL27A1, COL5A3, COL9A2, FGF1, FGFR3, FGG, FGR, FHIT, FLT3LG, FOXF1, FOXP3, FZD3, FZD5, FZD8, GC, GCG, GDF15, GPBAR1, GPER1, GZMB, GZMH, GZMK, HEY1, IAPP, ICOS, IFNG, IL10, IL11, IL12A, IL12B, IL12RB1, IL12RB2, IL15, IL17A, IL17B, IL17D, IL17RB, IL18R1, IL1A, IL1B, IL1R2, IL1RN, IL2, IL20, IL20RA, IL22RA1, IL23A, IL24, IL27RA, IL2RA, IL2RB, IL33, IL33R, IL36G, IL7, INHBA, INHBB, INS, IRF4, ITGA8, ITGAE, ITGB6, ITK, ITM2A, KIT, KLK3, KLRB1, KLRF1, KRT10, KRT13

Column: 41467_2025_63414_MOESM5_ESM.xlsx-Sheet1-Unnamed_8
Genes (77): COX4I2, CPA3, CRP, CSF2, CSF2RB, CSF3, CSF3R, CSHL1, KRT16, KRT17, KRT20, KRT23, KRT4, KRT80, KRT86, LAG3, LAMP3, LCN2, LEFTY1, LEP, LGR5, LTF, LY6D, MARCO, MB, MECOM, MFAP5, MKI67, MMP1, MMP7, MPO, MS4A1, MSMB, MYH11, MYH6, MYL4, MYL7, MZB1, NCR1, NELL2, NGFR, NLRC4, NLRP2, NOD2, NPPC, NRG1, NRXN1, NTRK2, OLFM4, P2RX5, PDCD1, PDCD1LG2, PGF, PGR, PHLDA2, PIGR, PNOC, PPARG, PRF1, PROX1, PRTN3, PSCA, PTGDR2, PTGS2, PTK6, QRFPR, RAG1, RAMP3, REG1A, RGS13, RNF43, RSPO3, RUNX3, RYR2, S100A2, S100A8, S100B

Column: 41467_2025_63414_MOESM5_ESM.xlsx-Sheet1-Unnamed_9
Genes (79): CX3CL1, CXCL17, CXCL5, CXCR5, CXCR6, DDC, DHRS2, DLL4, DMBT1, DPT, DUSP4, EGF, ELANE, EOMES, EPCAM, EPHA4, EPHA7, ESAM, ESR1, ETV4, FASLG, FCRLA, FFAR2, FFAR3, FFAR4, FGF12, FGF13, KRT14, S100P, SCGB3A1, SELL, SERPINB5, SORBS1, SOSTDC1, SOX2, SOX9, SPINK1, SST, STAT4, TACSTD2, TBX21, TCAP, TCF7, TCL1A, TEK, TFEB, THSD4, TIE1, TIGIT, TLR5, TLR7, TLR8, TNF, TNFAIP6, TNFRSF10A, TNFRSF10D, TNFRSF13B, TNFRSF17, TNFRSF18, TNFRSF19, TNFRSF4, TNFSF15, TNFSF4, TNFSF9, TNNC1, TSHZ2, TTR, TWIST2, TXK, UBE2C, UPK3A, VPREB3, WIF1, WNT10B, WNT11, WNT5B, WNT7A, WNT7B, XKR4

Column: 41467_2025_63414_MOESM11_ESM.xlsx-Figure_4a-Unnamed_0; 41467_2025_63414_MOESM11_ESM.xlsx-Figure_4b-Unnamed_0
Genes (955): ABL1, ABL2, ACACB, ACE, ACKR1, ACKR3, ACKR4, ACP5, ACTA2, ACTG2, ACVR1, ACVR1B, ACVR2A, ACVRL1, ADGRA2, ADGRA3, ADGRE2, ADGRE5, ADGRF1, ADGRF3, ADGRF5, ADGRG1, ADGRG3, ADGRG5, ADGRG6, ADGRL1, ADGRL2, ADGRL4, ADGRV1, ADIPOQ, ADIRF, ADM2, AGR2, AHI1, AHR, AIF1, AKT1, ALCAM, ALOX5AP, ANGPT1, ANGPT2, ANGPTL1, ANKRD1, ANXA1, ANXA2, ANXA4, APOA1, APOC1, APOD, APOE, APP, AQP3, AR, AREG, ARF1, ARG1, ARHGDIB, ARID5B, ATF3, ATG10, ATG12, ATG5, ATM, ATP5F1B, ATP5F1E, ATR, AXL, AZGP1, AZU1, B2M, B3GNT7, BAG3, BASP1, BAX, BBLN, BCL2, BCL2L1, BECN1, BEST1, BGN, BID, BIRC3, BIRC5, BMP1, BMP2, BMP3, BMP4, BMP5, BMP7, BMPR1A, BMPR2, BRAF, BRCA1, BST1, BST2, BTF3, BTG1, BTK, C11orf96, C1QA, C1QB, C1QC, C5AR2, CACNA1C, CALB1, CALD1, CALM1, CALM2, CALM3, CAMP, CASP3, CASP8, CASR, CAV1, CCDC80, CCL11, CCL13, CCL15, CCL17, CCL18, CCL19, CCL2, CCL20, CCL21, CCL22, CCL26, CCL28, CCL5, CCL8, CCND1, CCR1, CCR10, CCR2, CCR5, CCR7, CCRL2, CD14, CD163, CD164, CD19, CD1C, CD2, CD209, CD22, CD24, CD27, CD274, CD276, CD28, CD300A, CD33, CD34, CD36, CD37, CD38, CD3D, CD3E, CD3G, CD4, CD40, CD40LG, CD44, CD47, CD48, CD52, CD53, CD55, CD58, CD59, CD5L, CD63, CD68, CD69, CD70, CD74, CD79A, CD80, CD81, CD83, CD84, CD86, CD8A, CD8B, CD9, CD93, CDH1, CDH11, CDH19, CDH5, CDKN1A, CDKN3, CEACAM1, CELSR1, CELSR2, CENPF, CFD, CFLAR, CHEK1, CHEK2, CHI3L1, CIDEA, CIITA, CLCF1, CLDN4, CLEC10A, CLEC12A, CLEC14A, CLEC1A, CLEC2B, CLEC2D, CLEC4A, CLEC4D, CLEC4E, CLEC5A, CLEC7A, CLOCK, CLU, CMKLR1, CNTFR, COL11A1, COL12A1, COL14A1, COL15A1, COL16A1, COL17A1, COL18A1, COL1A1, COL1A2, COL21A1, COL27A1, COL3A1, COL4A1, COL4A2, COL4A5, COL5A1, COL5A2, COL5A3, COL6A1, COL6A2, COL6A3, COL8A1, COL9A2, COL9A3, COTL1, COX4I2, COXFA4L2, CPA3, CPB1, CRIP1, CRP, CRYAB, CSF1, CSF1R, CSF2, CSF2RA, CSF2RB, CSF3, CSF3R, CSHL1, CSK, CSPG4, CST7, CSTB, CTLA4, CTNNB1, CTSD, CTSG, CTSW, CUZD1, CX3CL1, CX3CR1, CXCL10, CXCL12, CXCL13, CXCL14, CXCL16, CXCL17, CXCL5, CXCL8, CXCL9, CXCR1, CXCR2, CXCR3, CXCR4, CXCR5, CXCR6, CYP1B1, CYP2U1, CYSTM1, DCN, DDC, DDIT3, DDR1, DDR2, DHRS2, DLL1, DLL4, DMBT1, DNMT1, DNMT3A, DPP4, DPT, DST, DUSP1, DUSP2, DUSP4, DUSP5, DUSP6, EFNA1, EFNA4, EFNA5, EFNB1, EFNB2, EGF, EGFR, ELANE, EMP3, ENG, ENO1, ENTPD1, EOMES, EPCAM, EPHA2, EPHA3, EPHA4, EPHA7, EPHB2, EPHB3, EPHB4, EPHB6, EPOR, ERBB2, ERBB3, ESAM, ESR1, ETS1, ETV4, ETV5, EZH2, EZR, FABP4, FABP5, FAP, FAS, FASLG, FASN, FAU, FCER1G, FCGBP, FCRLA, FES, FFAR2, FFAR3, FFAR4, FGF1, FGF12, FGF13, FGF18, FGF2, FGF7, FGF9, FGFR1, FGFR2, FGFR3, FGG, FGR, FHIT, FKBP11, FKBP5, FLT1, FLT3LG, FN1, FOS, FOXF1, FOXP3, FPR1, FYB1, FYN, FZD1, FZD3, FZD4, FZD5, FZD6, FZD7, FZD8, G0S2, G6PD, GADD45B, GAS6, GATA3, GC, GCG, GDF15, GLUD1, GLUL, GNLY, GPBAR1, GPER1, GPNMB, GPR183, GPX1, GPX3, GSK3B, GSN, GSTP1, GZMA, GZMB, GZMH, GZMK, H2AZ1, H4C3, HAVCR2, HBB, HCK, HCST, HDAC1, HDAC11, HDAC3, HDAC4, HDAC5, HEXB, HEY1, HGF, HIF1A, HILPDA, HLA-DPA1, HLA-DPB1, HLA-DQA1, HLA-DRA, HMGB2, HMGCS1, HMGN2, HPGDS, HSD17B2, HSP90AA1, HSP90AB1, HSP90B1, HSPB1, HSPG2, HTT, IAPP, ICA1, ICAM1, ICAM2, ICAM3, ICOS, ICOSLG, IDO1, IER3, IFI27, IFI44L, IFI6, IFIH1, IFIT1, IFIT3, IFITM1, IFITM3, IFNAR1, IFNAR2, IFNG, IFNGR1, IFNGR2, IGF1, IGF1R, IGF2, IGF2R, IGFBP3, IGFBP5, IGFBP6, IGFBP7, IKZF3, IL10, IL10RA, IL10RB, IL11, IL11RA, IL12A, IL12B, IL12RB1, IL12RB2, IL13RA1, IL15, IL15RA, IL16, IL17A, IL17B, IL17D, IL17RA, IL17RB, IL17RE, IL18, IL18R1, IL1A, IL1B, IL1R1, IL1R2, IL1RAP, IL1RN, IL2, IL20, IL20RA, IL22RA1, IL23A, IL24, IL27RA, IL2RA, IL2RB, IL2RG, IL32, IL33, IL33R, IL34, IL36G, IL3RA, IL4R, IL6, IL6R, IL6ST, IL7, IL7R, INHA, INHBA, INHBB, INS, INSIG1, INSR, IRF3, IRF4, ISG15, ITGA1, ITGA2, ITGA3, ITGA5, ITGA6, ITGA8, ITGA9, ITGAE, ITGAL, ITGAM, ITGAV, ITGAX, ITGB1, ITGB2, ITGB4, ITGB5, ITGB6, ITGB8, ITK, ITM2A, ITM2B, JAG1, JAK1, JAK2, JCHAIN, JUN, JUNB, KDR, KIT, KITLG, KLF2, KLK3, KLRB1, KLRF1, KLRK1, KRAS, KRT1, KRT10, KRT13, KRT14, KRT15, KRT16, KRT17, KRT18, KRT19, KRT20, KRT23, KRT4, KRT5, KRT7, KRT8, KRT80, KRT86, LAG3, LAIR1, LAMA4, LAMP2, LAMP3, LCN2, LDB2, LDHA, LDLR, LEFTY1, LEP, LGALS1, LGALS3, LGALS3BP, LGR5, LIF, LIFR, LMNA, LMTK1, LPAR5, LTB, LTBR, LTF, LUM, LY6D, LY75, LYN, LYVE1, LYZ, MAF, MAML2, MAP2K1, MAPK13, MAPK14, MARCKSL1, MARCO, MB, MECOM, MERTK, MET, MFAP5, MGP, MIF, MKI67, MMP1, MMP12, MMP14, MMP19, MMP2, MMP7, MMP9, MPO, MRC1, MRC2, MS4A1, MS4A4A, MS4A6A, MSMB, MSR1, MST1R, MT1X, MT2A, MTOR, MX1, MXRA8, MYC, MYH11, MYH6, MYL12A, MYL4, MYL7, MYL9, MZB1, NACA, NCAM1, NCR1, NDRG1, NELL2, NFKB1, NFKBIA, NGFR, NKG7, NLRC4, NLRC5, NLRP1, NLRP2, NLRP3, NOD2, NOSIP, NOTCH1, NOTCH2, NOTCH3, NPPC, NPR1, NPR2, NPR3, NR1H2, NR1H3, NR2F2, NR3C1, NRG1, NRXN1, NRXN3, NTRK2, NUPR1, NUSAP1, OAS1, OAS2, OAS3, OASL, OLFM4, OLR1, OSM, OSMR, P2RX5, PARP1, PCNA, PDCD1, PDCD1LG2, PDGFA, PDGFB, PDGFC, PDGFD, PDGFRA, PDGFRB, PDS5A, PECAM1, PFN1, PGF, PGK1, PGR, PHLDA2, PIGR, PLAC8, PLAC9, PLCG1, PLD3, PNOC, POU5F1, PPARA, PPARD, PPARG, PPIA, PRF1, PROX1, PRSS2, PRTN3, PSCA, PSD3, PTEN, PTGDR2, PTGDS, PTGES, PTGES2, PTGES3, PTGIS, PTGS1, PTGS2, PTK2, PTK6, PTPRC, PTPRCAP, PTTG1, PXDN, QRFPR, RAC1, RAC2, RACK1, RAG1, RAMP1, RAMP3, RARA, RARB, RARG, RARRES1, RARRES2, RB1, RBM47, RBPJ, REG1A, RELA, RELT, RGCC, RGS1, RGS13, RGS2, RGS5, RNF43, ROR1, RORA, RPL21, RPL22, RPL32, RPL34, RPL37, RPS4Y1, RSPO3, RUNX3, RXRA, RXRB, RYK, RYR2, S100A10, S100A2, S100A4, S100A6, S100A8, S100A9, S100B, S100P, SAT1, SCG5, SCGB3A1, SEC23A, SEC61G, SELENOP, SELL, SELPLG, SERPINA1, SERPINA3, SERPINB5, SERPINH1, SFN, SH3BGRL3, SIGIRR, SLA, SLC2A1, SLC40A1, SLCO2B1, SLPI, SMAD2, SMAD3, SMAD4, SMARCB1, SMO, SNAI1, SNAI2, SOD1, SORBS1, SOSTDC1, SOX2, SOX4, SOX9, SPARCL1, SPINK1, SPOCK2, SPP1, SPRY2, SPRY4, SQLE, SQSTM1, SRC, SREBF1, SRGN, SRSF2, SST, ST6GAL1, ST6GALNAC3, STAT1, STAT3, STAT4, STAT5A, STAT5B, STAT6, STMN1, SYK, TACSTD2, TAGLN, TAP1, TAP2, TBX21, TCAP, TCF7, TCL1A, TEK, TFEB, TGFB1, TGFB2, TGFB3, TGFBI, TGFBR1, TGFBR2, THBS1, THBS2, THSD4, TIE1, TIGIT, TIMP1, TLR1, TLR2, TLR3, TLR4, TLR5, TLR7, TLR8, TM4SF1, TNF, TNFAIP6, TNFRSF10A, TNFRSF10B, TNFRSF10D, TNFRSF11A, TNFRSF11B, TNFRSF12A, TNFRSF13B, TNFRSF14, TNFRSF17, TNFRSF18, TNFRSF19, TNFRSF1A, TNFRSF1B, TNFRSF21, TNFRSF4, TNFRSF9, TNFSF10, TNFSF12, TNFSF13B, TNFSF14, TNFSF15, TNFSF4, TNFSF8, TNFSF9, TNNC1, TNNT2, TOP2A, TOX, TP53, TPI1, TPM1, TPM2, TSC22D1, TSHZ2, TTN, TTR, TUBB, TUBB4B, TWIST1, TWIST2, TXK, TYK2, TYMS, TYROBP, UBA52, UBE2C, UPK3A, VCAM1, VCAN, VEGFA, VEGFB, VEGFC, VEGFD, VHL, VIM, VPREB3, VSIR, VTN, VWA1, VWF, WIF1, WNT10B, WNT11, WNT3, WNT5A, WNT5B, WNT7A, WNT7B, WNT9A, XBP1, XKR4, YBX3, YES1, ZBTB16, ZFP36
